Source: Rummagene, which extracts columns of genes from supplementary tables. Genes are given as human symbols even where the study used another organism, and not in the table's order.

Genes (14): CDKN2A, DKK1, DKK2, DKK3, DKK4, FRZB, RASSF1, SFRP1, SFRP2, SFRP4, SFRP5, TET1, TET2, TET3
Column: 13046_2019_1334_MOESM1_ESM.docx-0-Primer
Caption: a cDNA reverse transcription kit (Toyobo Life Science, Shanghai, China). The cDNA was diluted **1**  Table S1. Primers in this study (DOCX 18 kb) (DOCX 19 kb)

Genes (7): AHNAK, COL5A2, GNG11, KRT7, PLEK2, SOX10, TMEFF1
Column: 13046_2019_Article_1334.nxml--1
Caption: progression. To identify the signaling pathways influencing EMT, we performed RNA array analysis of 8**4**  RNA array analysis of 84 EMT-associated genes in SW1990-KO and NC cells*COL3A1FZD7KRT19PDGFRBSNAI3TIMP1ZEB2

Genes (7): BMP2, DSP, IGFBP4, MMP3, PTP4A1, STAT3, TWIST1
Column: 13046_2019_Article_1334.nxml--4

Genes (7): COL3A1, FZD7, KRT19, PDGFRB, SNAI3, TIMP1, ZEB2
Column: 13046_2019_Article_1334.nxml--12

Genes (7): CDH2, FN1, JAG1, NUDT13, SNAI1, TGFB2, WNT5B
Column: 13046_2019_Article_1334.nxml--10

Paper: PMC6688318
